Gene lists read by software from the paper's tables and supplementary files (Rummagene). Names were converted to human gene symbols, whatever the organism studied; row order is not kept.

Genes (9): C12orf57, C2, C3, C4A, C5, C6, C7, C9, SUPT20H
Column: ao9b03434.nxml--Unnamed_1
Caption: with the theoretical spectra obtained with the isolated molecule and with the crystal forms (**Table 1**)  Wavenumbers (in cm–1) and Assignment of the Vibrational Spectra of the Three Manganese(II) Oxalates Hydrates in the Isolated and Crystal FormlabelsC1C2C3C4C5C6C7C8C9C10C11C12C13C14

Paper: PMC7191557
